Paper: PMC6923882
Source: Rummagene, which extracts columns of genes from supplementary tables. Genes are given as human symbols even where the study used another organism, and not in the table's order.

Column: 12920_2019_Article_630.nxml--NAT-Tumor
Caption: lung cancer marker genes and the expression boundaries of them are illustrated in Table **5**  Expression Boundary of Lung Cancer Biomarkers(e : FPKM expression level)ACTN2MYL3AGPAT4BEST1TWIST2LINC00472MYO7BCCNFNECAB1NOTCH4
Genes (8): C10orf67, GYPE, IHH, JPH4, ODAM, RS1, SGCG, SH3GL3

Column: 12920_2019_Article_630.nxml--Gene_Name
Genes (9): ACTN2, AGPAT4, BEST1, CCNF, MYL3, MYO7B, NECAB1, NOTCH4, TWIST2
